Gene lists read by software from the paper's tables and supplementary files (Rummagene). Names were converted to human gene symbols, whatever the organism studied; row order is not kept.

Genes (5): HAP1 MSC SLC6A3 SWI5 ZNF569
Column: msb2010110.pdf-8-Unnamed_2

Paper: PMC3049408
